Paper: PMC11543977 (part 3 of 3)
Gene lists read by software from the paper's tables and supplementary files (Rummagene). Names were converted to human gene symbols, whatever the organism studied; row order is not kept.

Column: 12672_2024_1513_MOESM3_ESM.xlsx-Table_S2-Unnamed_113
Genes (39): DGUOK PPM1B XRCC2 TNFAIP3 ACVR1B TANK ITGA10 GLCE HOMER2 HOPX HMGB2 TRIB3 NTRK2 IFI30 TLE4 DSN1 CXCL8 RABIF BANF1 NDUFB2 ABCD2 RAD51C DDAH1 BTG2 E2F2 POU5F1 CHRNA5 RB1 NTHL1 LAMA2 H2BC12 HNF1A DEPTOR ARHGAP10 PSMC6 ITGAL THBS1 SIGLEC8 H2BC3

Column: 12672_2024_1513_MOESM3_ESM.xlsx-Table_S2-Unnamed_114
Genes (38): SRC INHBB FGF22 UFM1 IFIT2 CBX5 CA12 MYC CYP26B1 PLPPR4 G6PC1 BAIAP2 CIDEA KLRD1 DENND2B FDX1 GLIPR1 CCL2 CCNF ACE HPN CDC42BPA PCNA PDGFRB SLAMF6 POLL RELB HAGH BTG3 HOXD11 NPTX2 COPB2 CTPS1 GPR83 BLM PROM1 ARAF FYN

Column: 12672_2024_1513_MOESM3_ESM.xlsx-Table_S2-Unnamed_115
Genes (38): ATP6V1C1 PDGFB GAL SPI1 IL18 DSC2 GTF2H4 ANPEP VAMP8 ATRX HEXA PAPSS2 CCNG1 FGL2 CDC25A H1-0 SIRT1 HPCAL4 ITGA6 CAVIN1 RARS1 AMD1 KDM7A PTK7 ARHGEF12 HSPE1 SEMA4D DDC HADHA ARHGEF6 TRIB1 IDI1 RXRA PDGFRA SMAD5 TFCP2L1 IFRD1 RFC1

Column: 12672_2024_1513_MOESM3_ESM.xlsx-Table_S2-Unnamed_116
Genes (38): MARCKS KLF6 HS6ST2 AADAT CBX1 MPG HTR5A PTMA KALRN TLR2 TGFBR3 SAP30 CD46 TUBB2A CD48 SH2B2 PDPN ACOX3 FAM120A ETFB P3H1 POLD2 OXT CASP7 SLC1A1 BGN OPTN AQP3 ACTG1 NCAM1 CCL19 SPINK5 STC1 VWA5A FANCG F2RL1 COL4A1 ATP6V1C1

Column: 12672_2024_1513_MOESM3_ESM.xlsx-Table_S2-Unnamed_117
Genes (38): IMMT SECTM1 MAOB DRC1 VEGFC ANXA10 PIK3CA SYNGR2 KCND1 BAG1 UBA52 TALDO1 ABAT NIN MVD IRF1 DLC1 CHMP1A TGFBR2 PRDM4 PECAM1 SHOX2 PTPRC DUT EBP PLCL1 SAR1B CDCA7L CCND2 CD48 PPM1G PPP1R15A NMT1 RAP1GAP REEP6 DSCC1 CDK1 SYK

Column: 12672_2024_1513_MOESM3_ESM.xlsx-Table_S2-Unnamed_118
Genes (38): TSPAN13 IL2RG MMP14 CTSD PTGFR MMP7 PRKDC SELP INTS8 CXCR6 MACROH2A2 NF2 POLA1 PCM1 NDUFB4 DHRS7 PLOD1 JAK2 DKC1 NHERF4 PKM SNAI1 PICK1 IL15RA TALDO1 PSMC6 TXNIP FBLN1 ILF3 FOS PGM2 HNRNPD PTPRG CTNS GNAI3 NUP58 FRK HSPH1

Column: 12672_2024_1513_MOESM3_ESM.xlsx-Table_S2-Unnamed_119
Genes (38): PTPRO NFE2L1 FDXR TYRO3 ADH5 PLAU CLVS1 SLC16A1 GTF2H5 GLIPR2 ETS1 COL15A1 SLC1A2 MCM7 SDC2 APEX1 PTPRE CD40 UQCR10 PIM1 DEPDC1 SERBP1 YTHDC1 NRIP2 OLR1 SOD1 ATP2C1 AFF1 ANKH C9 DUSP6 MTMR10 TAP2 ADAM9 RALBP1 SGCD COL6A3 AGO4

Column: 12672_2024_1513_MOESM3_ESM.xlsx-Table_S2-Unnamed_120
Genes (37): CCNT1 HMOX1 ARHGEF9 RHOT2 CSTF2 TAPBP PTPRS ELL2 PCDH1 CNIH2 CPB2 HINT1 CHAF1A PPP2CB GP1BA RALA SMPDL3A CRAT CRP PLOD1 RHOB PRDX5 AFF1 TRAFD1 ETFDH NSDHL ITK GMPPB EZR RGS11 SOX4 CFH DCK NMT1 KLK10 PLAUR RRM2

Column: 12672_2024_1513_MOESM3_ESM.xlsx-Table_S2-Unnamed_121
Genes (36): SLIT2 GRM8 POSTN P2RY2 MATN3 PTPRZ1 SLC2A1 ADIPOR2 PRDX4 TFAP2C CPEB3 PBK LAT2 COQ5 TGFB1 DMPK ABCC2 DHCR24 SSH2 PLSCR1 AREG GPX4 SOX10 RPN1 ZWINT TAPBP NAGK PAXIP1 CYLD IRF2 CDKN2C NCR1 S100A13 HLA-DRB1 ALOX15B NFKB1

Column: 12672_2024_1513_MOESM3_ESM.xlsx-Table_S2-Unnamed_122
Genes (37): LAMA4 QPCTL TLN1 KRT31 MAP4K1 PSMC4 VDR ATRX MYH11 FURIN BTG1 FYN STRBP ACSL4 IGSF1 EIF4E CDKN1B TG CDK1 BLVRB MGLL NINJ1 ERO1A GBP6 MYC PIGQ BCAM RGS16 NSDHL CFD DTYMK PDHX ETS2 GSTM1 SOX11 PRKCI MYL9

Column: 12672_2024_1513_MOESM3_ESM.xlsx-Table_S2-Unnamed_123
Genes (37): MFN2 FMO1 RARS1 SERPINB6 HPRT1 GSR TK2 KLF3 DCT ACSS1 BRS3 ZBTB10 AGPAT3 ODC1 CTH RAB3GAP1 JAK2 NPC1 SP3 RAB42 FBLN5 APEX2 LIG3 SLC6A8 MYH9 ELP1 PTPRJ TLR2 ADCYAP1 SLAMF1 RELN TCF19 CISH PROM1 CCL19 SGCE LCP2

Column: 12672_2024_1513_MOESM3_ESM.xlsx-Table_S2-Unnamed_124
Genes (36): BGN USP1 WWP1 PSMB10 GLA BAZ2A RAD1 NUP50 NUDT11 EPB41 AIFM1 PSCA KIF5B SLC16A3 ENO3 PLA2G4A CALU CDC6 PLPP3 SPI1 PDLIM5 LEFTY2 ASNS PSME3 CSTF3 CASP6 TLR4 HLA-G LCK KCNN4 TNFSF11 FARP1 TKTL1 ALOX15 GNAI1 IGF1

Column: 12672_2024_1513_MOESM3_ESM.xlsx-Table_S2-Unnamed_125
Genes (37): RPL39 BPHL ADD3 FARP1 IDH3G IDH3A PRCP SHCBP1 TMEM176A NUPR1 SYNPO ANG HIF1A SLC7A5 CFP DDX21 MEP1B RBM6 ACAA2 GPX4 MT1E TNF GLRX MT2A PRRX1 SRF RPL22 PTGS2 BCL2L1 MAPK14 LBR KLF4 GTF2H5 PIK3CB CKB LAMP2 FSHB

Column: 12672_2024_1513_MOESM3_ESM.xlsx-Table_S2-Unnamed_126
Genes (37): HPRT1 RIPK1 LGALS1 NLGN2 TCN2 TNFRSF12A AHR SCG3 AMFR NBN ETFB FST POLR3G PDLIM3 RBL1 SRD5A3 HNRNPA3 ZWILCH GNA15 C1QA USP8 ATP7A KCNH2 LRRC8C TPI1 IL1R1 LIFR EIF3J RGMB SRI PTHLH CXCL11 MAP4K1 RHOF STAT5B TMEM9B IDUA

Column: 12672_2024_1513_MOESM3_ESM.xlsx-Table_S2-Unnamed_127
Genes (37): ABCE1 SDC3 SAT1 NUMA1 RHOG CCNE1 PTGS2 PREB YWHAH TSLP ECT2 EZH1 COX11 GPX3 GFI1 BOLA2 COL2A1 ACACA MINDY1 RNF43 NCBP1 MT2A PTTG1 DHRS2 KPNA2 KLRK1 NMI PTK2 STK11 HMGCS2 TNNI3 ENTPD5 INPP4B METAP1 FMOD MGMT CDKN2AIP

Column: 12672_2024_1513_MOESM3_ESM.xlsx-Table_S2-Unnamed_128
Genes (37): UBR7 TNFRSF1A PTGER3 ELOVL3 QDPR RAD54L CTSB SDC3 RUNX1 ISCU IL33 MAOA CASP3 ALDOA CD8B RHOG RPLP0 UPP1 HDLBP GPX4 CSF1 IGFBP5 EPB41 NXT1 VCAM1 FOS PVALB PARVA L3MBTL4 ECHS1 GTF3C5 H2AX PTP4A3 SYK PPT1 ID2 POM121

Column: 12672_2024_1513_MOESM3_ESM.xlsx-Table_S2-Unnamed_129
Genes (36): RAPGEF6 SET GPHN H1-0 EFNA5 TPBG POLE4 SH3BGRL2 TCHH ACSM3 ZNF365 PTP4A3 CRAT ITGB3 ATG4A VEGFA PLEK PTTG1 TIPARP PSMB2 ABCE1 TAL1 COL5A1 MCM2 MAFB S100A9 TFF2 IGFBP4 GPR183 LAMP2 KRT8 F2 IL12RB2 GEM MPC2 PMPCA

Column: 12672_2024_1513_MOESM3_ESM.xlsx-Table_S2-Unnamed_130
Genes (37): TUBB CYB5B SNX9 NPFFR2 MFHAS1 LCP1 SLC12A2 EIF1AX KIF22 XBP1 ITGB1 PLAUR LTC4S EPHA2 PKP1 PFKFB3 TUBG1 IL6 PIM1 BDNF ADAMTS5 PRP4K SLC29A1 TGFB2 SLC37A1 TDRD7 PYCR1 CDA PXN PSMD12 ATP6V0B CLDN9 DMRT1 APOC3 SSTR4 PMEPA1 ELF4

Column: 12672_2024_1513_MOESM3_ESM.xlsx-Table_S2-Unnamed_131
Genes (35): NGF COPZ2 UCK2 HIF1A GPX4 HSPA13 PCGF5 GAD1 D2HGDH PLEC ALYREF HSPB8 CXCL1 ID1 SMAD2 TFF3 SLC25A5 IFNAR1 LY86 CTCF YWHAE MYL4 MYLK JUN B4GALT1 H4C3 PTPRE SLC24A3 TGFBR2 ANXA2 SC5D P2RY1 AMH RAB25 CSAD

Column: 12672_2024_1513_MOESM3_ESM.xlsx-Table_S2-Unnamed_132
Genes (37): CANX ICOSLG STC1 MCM7 CFTR GGH ACHE VTN PDCD1 FOXC1 BMP2 EGFR PRC1 USP11 RAC1 CNOT9 MAPKAPK3 CA2 DLST STAU1 RNF19A IFITM3 F3 THRA SMOC2 SNAI2 SSPN TLR2 TGFB1 MRPL40 ARID4A PGAM2 FCGR2B ADSL ZAP70 CALCR EIF4E3

Column: 12672_2024_1513_MOESM3_ESM.xlsx-Table_S2-Unnamed_133
Genes (36): KIF20A SLC7A11 SFRP1 SQOR CUL1 GNAI2 SOX1 RNASEL ZFPM1 NKX2-1 GBP2 SUCLA2 RASGRP1 SERPINA3 JAM3 RELA CENPW YWHAQ TUBB DDIT3 VAMP8 SLC16A7 SCN8A COX15 CHRNG BTG2 NPR2 ID2 GAL ICOS ACKR3 ICAM2 RPN1 ARHGDIA ESRP2 TIMP3

Column: 12672_2024_1513_MOESM3_ESM.xlsx-Table_S2-Unnamed_134
Genes (35): PLOD3 PRKCG ACOX2 SMC6 PFKP RHOC NTRK3 VDAC1 SOX11 IFITM1 SDHA CYB5A KCNE2 CD274 ATP2B1 PRKCA GYS2 IP6K1 MRPS18B UPF1 ETFDH PKIA IGF1R CASP9 REV3L SERTAD3 TRAF6 AURKA ALCAM HSPA4 KLF10 EMP1 RGS16 SLC11A2 TOB1

Column: 12672_2024_1513_MOESM3_ESM.xlsx-Table_S2-Unnamed_135
Genes (34): MZT1 DR1 HOXB1 PPT1 NBL1 NAV2 FDFT1 FBXO5 ZW10 LTB CTSS MARCKS NIBAN1 EDF1 MFSD6 IRAK1 SLC37A4 SOX17 ROCK1 KCNJ2 FHL2 HNF4A TSC1 RPS9 DLD CDH15 ADIPOR1 HRG SMARCC1 XPNPEP1 ALAS1 IL6 CAV1 CD38

Column: 12672_2024_1513_MOESM3_ESM.xlsx-Table_S2-Unnamed_136
Genes (35): DNAJC1 LHPP DNM1L SOX2 ENPP1 S100A1 ABCC5 TBK1 LY6E ASNS GSDME KLHDC8A APLP1 S100A4 VEGFA LAMB3 USP12 ZBP1 PLSCR1 SHC1 CXCR4 ITIH5 HDAC5 KIFC1 FGF18 TYR OSTC MNAT1 MTIF2 SLC25A4 NUSAP1 SFN KIT SNRPD2 PA2G4

Column: 12672_2024_1513_MOESM3_ESM.xlsx-Table_S2-Unnamed_137
Genes (34): UPP1 EFNA3 SATB1 IL18R1 SDHC SSRP1 WNT7A CPE GLUL FBLN2 OPN3 MPZL2 DCUN1D1 CPT1A APBB2 PXN ANXA1 ATP6AP1 KIF22 FKBP4 GNB2 HNRNPU SEC11A CNTFR TPSAB1 TMED2 CEBPB IRF7 BANK1 SOX3 IL33R GZMA SMC2 CD302

Column: 12672_2024_1513_MOESM3_ESM.xlsx-Table_S2-Unnamed_138
Genes (33): SLC25A20 WNT8A SPARCL1 RBM14 WNK4 CP CD81 MSX1 BCAR1 STIP1 NAP1L1 CYP4A22 TOR1B STX3 CLU PIK3CD BCAT1 TRIP10 CD55 IL5 IL10 ABHD2 HDDC2 MYO1C NASP TOP2A SOX4 ALDH1L1 GFUS AARS1 SDCBP ARF4 ATL2

Column: 12672_2024_1513_MOESM3_ESM.xlsx-Table_S2-Unnamed_139
Genes (33): AURKA CD96 MTRR SOX9 DLC1 RBCK1 CBR1 ABCB1 DCAF10 ISG20 F2RL1 GPAT4 IFNGR1 NPHS1 PSMD3 NFASC PSMB5 EIF5 KCNA3 ACSL1 WNT11 ANP32E HSPA5 GABARAPL1 KLF7 AR SELE RAE1 FGFR3 CD2AP LIF PTX3 RPA2

Column: 12672_2024_1513_MOESM3_ESM.xlsx-Table_S2-Unnamed_140
Genes (33): SQLE MT1E HMGB3 GNB2 USH1C AKAP13 PIK3R3 PDE4B CSK WT1 SLC20A1 APOE LPCAT3 YPEL5 COL1A1 AQP7 SELP B3GNT3 RPL36 SGK1 HAS2 UMPS SPDYE1 SCGB1A1 ENO2 RRM1 KLF9 PLIN2 PSMD13 FZD8 SLC39A6 COX17 CCN2

Column: 12672_2024_1513_MOESM3_ESM.xlsx-Table_S2-Unnamed_141
Genes (33): HIF1A DCBLD2 JUN SPDYE5 DYRK2 SEC14L1 SLC2A1 MADD CSF2RA CYP1A1 IPO7 MVP SDC3 SF3A1 ID2 PGM1 GPX3 DBP SLC12A4 ORC6 ISG20 IL18R1 HDAC6 MRAS SYT12 TKT CCDC106 FAM162A EIF1B ZAP70 CYB5R3 LDLR CHST3

Column: 12672_2024_1513_MOESM3_ESM.xlsx-Table_S2-Unnamed_142
Genes (33): RNF19B AK3 CDK4 USP15 IL7 FERMT2 LSM7 PRKACA PPP2R5B LAMP3 UQCRC1 EOMES RAD21 CD44 BTBD3 TOMM22 TGIF1 AHNAK PLA2G7 TPD52 PRDX6 SPHKAP PAX3 PLK1 SNAI1 CCL2 LDHC HAS2 PDE4DIP GALE TMEM97 SIRPA CEP131

Column: 12672_2024_1513_MOESM3_ESM.xlsx-Table_S2-Unnamed_143
Genes (33): GRB7 SNAI2 CAT MED24 AGL GLRX SEMA7A RIOK3 LLGL1 BPGM ACAT1 VIP RNF19B BCAP31 CDK4 BATF ICOSLG ARPP19 S100A12 CDK5R1 POLE ERP29 PRKCD IL2RG LXN SLC46A3 ERH DKK1 VPREB1 NUDT21 PRKCH SLC67A1 SRGAP2C

Column: 12672_2024_1513_MOESM3_ESM.xlsx-Table_S2-Unnamed_144
Genes (32): CENPA CD70 TSHB GRB2 NPM1 COPS5 DRAM1 RBX1 ERBB3 OMD STARD3 DNMBP MRPS11 ATG4B TNFSF11 PTGDS CMTR1 SNAI2 CDKN1A STMN1 RPL14 B4GALNT2 RASAL2 TNFRSF8 STEAP3 FLNC MAPK13 H2AZ1 SNCG ICA1 SIDT2 BCL11B

Column: 12672_2024_1513_MOESM3_ESM.xlsx-Table_S2-Unnamed_145
Genes (32): GABARAPL2 HOXC10 CACNA1F CANT1 ATP6V0C IL10RA AUTS2 SRSF6 ETF1 PPARGC1A NEDD9 SYNGR2 RGS1 BRMS1L MARK2 FOXJ2 DLAT SOX4 IL4R B4GALT1 DST GAPDHS PHEX PARD6G HOMER1 FABP5 PSMB3 TP63 PITPNC1 STMN2 PCNT MPP2

Column: 12672_2024_1513_MOESM3_ESM.xlsx-Table_S2-Unnamed_146
Genes (32): MEST EREG DHCR24 TCEA1 COL9A1 SLC31A1 CTPS1 CCL11 KRT13 PDK4 B2M SPARC GSK3B TPM4 SAT1 MRPL15 SLC6A12 RPS6KA5 PTGR1 CAV3 TAL1 BCL2 DNAJB4 SLC35D1 GNGT2 BIK GMPR2 AKR1B10 ALMS1 TNFSF9 IFRD1 GALM

Column: 12672_2024_1513_MOESM3_ESM.xlsx-Table_S2-Unnamed_147
Genes (32): SPP1 NME1 CYB5A DCN VEZF1 NRXN2 DOCK4 RIPK2 CSF2 P2RX6 KRT15 NCBP2 FADD POU2F1 TIMM10 AQP9 GCNT2 RAD50 BHLHE40 SQSTM1 JAK1 TPRKB RIOK3 CUL4A GAD2 PRELID3B ADRM1 TATDN3 DCTN4 PDCD4 NUP205 KPTN

Column: 12672_2024_1513_MOESM3_ESM.xlsx-Table_S2-Unnamed_148
Genes (32): SLC7A1 PTPRD CD69 KRT15 PDE4B GJA1 HAX1 TCF12 CYP4F11 LPIN2 TOB1 EPHB2 RTN3 HAS1 TRA2B EPHA2 PTPRG EOMES RRP8 NRP1 MAP3K20 KCNMB2 GLO1 LDHA MMP12 SRC SORD DST FLNA PPP1R3C BCL2L2 COX17

Column: 12672_2024_1513_MOESM3_ESM.xlsx-Table_S2-Unnamed_149
Genes (32): MYD88 STAT3 MAPK8IP2 PC SERPINE1 TCF4 PSMB10 SLC30A3 FBXO4 NOP2 PHGDH KCNIP3 LARGE1 COG2 KLHL24 SLC7A2 KCNK5 PMP22 GPR65 KIFAP3 FEZ1 FOXN3 CMPK2 IL4I1 SNN IL1A CHUK ECI1 CSE1L NDUFAB1 PROM1 PAX4

Column: 12672_2024_1513_MOESM3_ESM.xlsx-Table_S2-Unnamed_150
Genes (31): CDK2 ACHE MRPL11 CROT LAD1 TP53INP2 MXD1 CPE NHERF1 LPIN1 SCARB1 RHOF GMPS STMN1 FAS IGFBP4 PAICS BTG2 CUL1 FDX1 ERBB2 CCNO PMM1 G3BP2 PTRH2 HMGA1 PLEK IL13RA1 CRIPTO PSMA2 PPP4R2

Column: 12672_2024_1513_MOESM3_ESM.xlsx-Table_S2-Unnamed_151
Genes (31): AXL PIM1 DNAJA1 EIF3D STAG1 ONECUT1 ARHGAP29 RHOH BMP1 TERT SS18 TFDP2 ACOX1 TIMP2 CDH13 SDHC TUBB2B ATG5 FXN PDHA1 MPZL2 COPA STAT5A SLC25A1 CDR2 GPR3 NOL3 TPD52L1 XRCC3 NHP2 RRP9

Column: 12672_2024_1513_MOESM3_ESM.xlsx-Table_S2-Unnamed_152
Genes (31): MMP2 MMP8 RAP1GDS1 ANKH EEF1E1 MEFV CDC6 SAMM50 GART DAP3 IGSF6 RASAL2 TRAIP CXCL14 LUC7L3 DENND5A LRP1 NOD1 SDC2 CLDN3 GRID2 CCND3 SLC4A7 TFRC CLNS1A MRPS12 TGFBI TBC1D30 RFC4 NQO1 IFI30

Column: 12672_2024_1513_MOESM3_ESM.xlsx-Table_S2-Unnamed_153
Genes (31): CA2 TRIM28 MYO1E TGM2 ARL4A GM2A ITGA2 PVR AGRN CCNB2 DPYD PRNP TCL1A PPM1D SEC14L2 MAML1 FCER1G COX10 THY1 CCND1 LTA4H HPRT1 SLC25A38 CEL SCUBE2 ICAM5 PRMT5 CFH F2R CBR4 CASP6

Column: 12672_2024_1513_MOESM3_ESM.xlsx-Table_S2-Unnamed_154
Genes (31): IL13 FLNA RSL1D1 PIF1 CLN6 TACR3 ENDOD1 TIPE1 VHL TIMP1 SDF2L1 NEFH VWF RBSN PSEN2 RHOT1 NME1 CUL5 BLVRA RPS12 TAPBP CXCL10 DOCK2 PGD RIGI TENT5C CCL24 ZEB2 CDC20 PLAG1 SNCG

Column: 12672_2024_1513_MOESM3_ESM.xlsx-Table_S2-Unnamed_155
Genes (31): HNRNPC PDE4B TSPAN2 IL6ST SLC25A28 SPHK1 FOXO3 ANXA5 TXN FKBP2 SRSF2 ACAA1 PAK1 MYH9 MFAP5 TOX3 TAP1 HR DDX39A ABCC3 EPS8L2 AMD1 PDCD4 PKP1 SERINC1 SNX14 GPRC5B FBXO34 DAPK2 RASA2 TMPRSS4

Column: 12672_2024_1513_MOESM3_ESM.xlsx-Table_S2-Unnamed_156
Genes (31): COPS5 IRF6 HNRNPU SMOX CTSV MARCKS FDXR ACADSB SCARB1 PDGFB LCP2 BMPR1B PAM TRA2A IRS4 PTPN1 XPO1 COQ9 PTHLH RDH11 RABGAP1L GINS2 DARS1 BACH1 LSP1 TM4SF1 SEC24B CD80 TNFSF11 CD209 NEDD9

Column: 12672_2024_1513_MOESM3_ESM.xlsx-Table_S2-Unnamed_157
Genes (31): CAPN5 XRCC6 TNFAIP8 CXCR4 TRIM29 RDH11 GCA IL12B TNFAIP3 SMC1A IL10RA BLCAP APLP2 MALL IRF7 BATF TGFBR3 TYMP PDPN HNRNPD GPX4 PBK LDHB B3GALT6 NR3C1 TSPAN6 SLC6A8 WIZ NCOR2 VCAM1 TTPA

Column: 12672_2024_1513_MOESM3_ESM.xlsx-Table_S2-Unnamed_158
Genes (31): ACVR2A SFRP4 PMS2 MRPS30 MLLT11 UGT8 VCAN ACTN4 IRF7 SLC25A3 DHX16 SOD1 ETF1 STRN UNC13B RHOD EHD1 ORC5 ENO2 REEP1 HES6 MKNK2 CCK ZBTB1 SSPN PKP2 MAP6 EPHA5 CCNL1 SLC2A5 AQP3

Column: 12672_2024_1513_MOESM3_ESM.xlsx-Table_S2-Unnamed_159
Genes (28): CCNA1 PRSS3 EIF4A2 TNFSF10 MET INPP5F LGALS1 SRPX MRPL9 ATP1B1 SOX10 ABCB6 ACTG2 FUT4 CXCR3 NUP93 CD82 PTCD3 KDM1A PKD2 GCNT2 TRIM58 VEGFA GCLC ST6GAL1 LAMC2 SAP30 ASF1A

Column: 12672_2024_1513_MOESM3_ESM.xlsx-Table_S2-Unnamed_160
Genes (29): PPIF RGS4 KDM6B EFNA1 ATP2A2 SPRED2 MAN1A1 EXOSC8 LARGE1 PHLDB1 NEGR1 SNN VEGFC PRKCB CLIP2 MTHFD2 LMO2 RACK1 ZBTB8A SH2B1 POLE3 GUCY2D COL4A2 TCEA1 KATNA1 PIGR CCRL2 BDH2 DCN

Column: 12672_2024_1513_MOESM3_ESM.xlsx-Table_S2-Unnamed_161
Genes (29): VEGFD SLC31A2 GMPPA VWA5A SLC2A8 GLRX IGFBP1 NF1 CXCL9 CDKN1A MLH1 HEY2 MAP2K3 CDH6 SELL DHRS3 CDC42 ENPP2 HNRNPD AVPR1A CACNG1 PICALM SLC25A12 POLD2 MYBPC3 ST14 SPSB1 CSRP1 ZNF793

Column: 12672_2024_1513_MOESM3_ESM.xlsx-Table_S2-Unnamed_162
Genes (28): ABCG2 VIM SAT1 ITGA7 TIMM50 PLXNB1 POLA2 PTPN6 ACKR3 SERPINC1 TCHH SPHK2 BPNT1 FDFT1 NDC80 IRF4 HSPD1 ITIH4 PSMB8 SCRIB H2AZ1 ADAM23 TSC22D1 NCOA4 HSPB8 NUP107 FZD5 PIK3R5

Column: 12672_2024_1513_MOESM3_ESM.xlsx-Table_S2-Unnamed_163
Genes (28): ORC2 NFKB1 PAM ALDH1A1 PLCG1 HDAC3 SPTAN1 B4GALT5 TLK1 ANG TENM4 HIRA NCF4 ITGA5 GDE1 PRKAR2B SERPINC1 NT5E SYTL2 WASF3 IGFBP2 AIMP2 PROS1 F13A1 CDCP1 GAB2 MRPL34 AIFM1

Column: 12672_2024_1513_MOESM3_ESM.xlsx-Table_S2-Unnamed_164
Genes (28): ISCA1 TGFBI TPST1 SIK1 NRP1 UBE2D1 CCNK SLC6A9 SORBS3 YAP1 TAOK2 UNC119 HIF1A DPYSL3 KCNH2 BLOC1S6 TP53 BATF2 GPR87 CAPN9 CCNG2 ANG RPS6KA2 SGMS2 ALDH1A3 NOP56 RORA MCM4

Column: 12672_2024_1513_MOESM3_ESM.xlsx-Table_S2-Unnamed_165
Genes (28): CLCF1 SYNCRIP FOXP1 DNER ZEB1 CERCAM MARCO COCH PC LIF HLA-B GAL3ST1 SOX9 DCN RHBDF2 MRPL35 HSPA4L PPIB KLF10 LEAP2 NNT TFRC TCF7L1 TBCD PPP1R15B PPP1R15A PRDX3 APOBEC3F

Column: 12672_2024_1513_MOESM3_ESM.xlsx-Table_S2-Unnamed_166
Genes (28): SCD JUP TGFB2 CD14 NFS1 CAPZB CSF1 LATS2 ALDH7A1 TGM2 TLE3 SIAH2 MDH2 MRPS18B MET CCR1 ZEB2 NRTN HES1 HMGA1 NFE2L2 TFPI2 USO1 GATA3 ARHGEF12 NUDT15 IDH1 BMP10

Column: 12672_2024_1513_MOESM3_ESM.xlsx-Table_S2-Unnamed_167
Genes (26): FOSB F2RL2 DUSP5 PSIP1 DOCK2 SMPX ADGRL4 IKBKG EIF2AK2 GNAO1 PGRMC1 MBL2 FKBP5 SERPINA1 SGCG HSPA9 PLAC8 TGFA NUCLEOLIN IRF5 EPRS1 ABCA1 NFKBIB PPP2R5B IL20 NT5E

Column: 12672_2024_1513_MOESM3_ESM.xlsx-Table_S2-Unnamed_168
Genes (26): DDX39A SLC2A1 DSC3 UCK2 MRPL15 CDON DEGS1 C3 ROS1 UNG CYP17A1 CASP3 STC2 IDH1 ITGB3 PER1 ISCU SLAMF7 FBP1 KPNA2 ZNF277 TNNC1 LYPD3 RAD23B COX7B CTTN

Column: 12672_2024_1513_MOESM3_ESM.xlsx-Table_S2-Unnamed_169
Genes (26): SNRPB CFD GTF2H1 TPST2 MARCHF2 MYLK ARPP19 WDPCP NFAT5 SMC4 ATP2C1 ACTB MRPS15 ISOC1 USP16 EPB41L3 E2F2 HMGCS2 PDLIM4 AMFR PYGL HSP90AB1 CA2 TPD52 LDHB PNMT

Column: 12672_2024_1513_MOESM3_ESM.xlsx-Table_S2-Unnamed_170
Genes (26): CTHRC1 P2RY14 TNNI1 AKT1 SYNPO RPL34 IFITM3 ARFGEF1 COX8A EGF CDKN1B RPA1 TOMM70 NDP LEF1 RB1 ATP2B1 PHKG1 UCP2 CP ALDH3A2 NDUFV3 TUBG1 NADSYN1 SERTAD1 PCSK1N

Column: 12672_2024_1513_MOESM3_ESM.xlsx-Table_S2-Unnamed_171
Genes (26): MX1 IL23A STAT3 PPP2R2C PSEN1 MTHFD2 SYNJ1 TCIRG1 UMPS TUBA4A ARG2 FUCA1 FGF13 HMGN2 MYH9 BAG1 HSP90B1 IL12B CD9 BTG2 DHRS7B RIPK2 NDST3 INHBB SRPK1 ECM2

Column: 12672_2024_1513_MOESM3_ESM.xlsx-Table_S2-Unnamed_172
Genes (26): HUWE1 CLIC5 NCOA3 MAD2L1 BHLHE40 HNF4A WEE1 ERO1A FN3K SRSF10 MSR1 CRLF1 IDH2 IKBKB LIPA ABLIM1 IL6ST MIGA2 ISCU PLVAP IFNG PPP2CB HRAS CDKN1C RXRA LMNB1

Column: 12672_2024_1513_MOESM3_ESM.xlsx-Table_S2-Unnamed_173
Genes (26): MMP9 NR6A1 SORD PTPRE PRDX4 AREG DHX15 PTGIS POLR2F COL6A1 SNRPD1 MGLL ADAM17 GSR DLL4 HLA-A GCNT1 PSMC4 ABI1 APP GRHPR PCSK9 CALB2 ABCG2 REG1A SLC16A6

Column: 12672_2024_1513_MOESM3_ESM.xlsx-Table_S2-Unnamed_174
Genes (26): NQO2 AVL9 TNFRSF11B IL15 RNF144B ROCK1 PHF5A DAAM1 DGKG MDK ABCB1 CASP8AP2 CCL25 PITPNB MAPRE3 ACTC1 TPBG FASN SOCS5 MCM4 TMEM100 PCK1 ITSN1 IL6 F2R ABCA1

Column: 12672_2024_1513_MOESM3_ESM.xlsx-Table_S2-Unnamed_175
Genes (26): PCDH7 RSAD2 AGPAT4 GNG2 RNH1 PKD1 ADAMDEC1 CHPT1 PEMT ALDH3B1 EPRS1 NDUFC2 TGFBI MCOLN3 CEP192 MCM7 SMARCC1 CLCA2 FASTKD4 IRF8 INHA OCEL1 HES1 GZMA DHCR7 RPS5

Column: 12672_2024_1513_MOESM3_ESM.xlsx-Table_S2-Unnamed_176
Genes (26): MYBBP1A HKDC1 SPHK1 PTGER3 SH3BGR HSPA5 CCDC28A ACO2 TAP2 IRF8 SLC12A2 SOX6 BCL6 ME1 SHMT1 BUB1 CGRRF1 GALK2 GAS1 RREB1 MRPS22 IFNAR2 ADRA2C CCT7 CDK8 SRD5A1

Column: 12672_2024_1513_MOESM3_ESM.xlsx-Table_S2-Unnamed_177
Genes (26): MESP1 HDGF PRSS2 PRPS1 ELOVL5 NOTCH2 IL18RAP EIF4G3 GEMIN4 TUBG1 IRS2 BARD1 CSRNP2 LONP1 GMFB POR CMBL GMPS FYB1 CD74 MAP7 NOTCH1 NDST2 GUCY1B1 CTH RABEP1

Column: 12672_2024_1513_MOESM3_ESM.xlsx-Table_S2-Unnamed_178
Genes (26): KIF2A UBC PLEKHG2 RTP4 CYP26B1 CADM1 NEDD4L TSC2 NMT1 RPS6 ACVR1B HTR1B ATP6V0E1 ACP5 KLF4 ABI1 AMIGO1 AHCY SCG3 TNPO2 SLC2A3 MTHFD2L RAPGEF6 DYNLT3 IL7R DIAPH3

Column: 12672_2024_1513_MOESM3_ESM.xlsx-Table_S2-Unnamed_179
Genes (26): OXTR PPIF FAM20C RAF1 CEBPD PTGES3 ADIPOR2 CACNA1H ABLIM1 CD276 RBM4 SLC10A3 TGFB1 RICTOR PPP4C SMAD3 TPBG BMP2 CCL7 ATP5PO NUP153 PRAF2 SNRPB2 CASP4 PHYH FGF16

Column: 12672_2024_1513_MOESM3_ESM.xlsx-Table_S2-Unnamed_180
Genes (26): PSMC3IP F10 ANKZF1 SNX10 MAP3K20 GAMT FAS ALDH6A1 MPC1 GSTO1 XPNPEP1 TENM2 IL2RB OVOL2 SOX3 SCG2 PRDX3 BPGM NUFIP1 GPX2 PSMC4 FDPS CCL5 CHST2 IL23A BCL2L11

Column: 12672_2024_1513_MOESM3_ESM.xlsx-Table_S2-Unnamed_181
Genes (26): CDC25A ITGB3 NLGN3 SMAD3 SAP30 DYNC1H1 CIRSR CDKAL1 CDC20 TAT CAMK2B METTL3 CTSH XRCC6 SAV1 DBT IL6 CXCL6 SLC24A3 TWSG1 HSPA8 KRT17 OGFR BRCA1 GPI ENG

Column: 12672_2024_1513_MOESM3_ESM.xlsx-Table_S2-Unnamed_182
Genes (26): TM7SF3 SLC6A6 F8 FSCN1 TAP1 RBM5 ARL4A FGR PLK4 CDC42SE2 G3BP1 SEMA4A EPHB3 MMP1 MARCHF6 KIF1B PDAP1 SHOX2 RAB17 NDUFS3 GFPT2 TUFM PNN SKAP2 RBCK1 AFG3L2

Column: 12672_2024_1513_MOESM3_ESM.xlsx-Table_S2-Unnamed_183
Genes (25): ZBTB16 STARD4 SGK1 NKIRAS1 HUS1 COX6C BCL11B PLAGL1 PLAU APOA4 HSD17B10 TNFAIP3 ARHGEF7 IL18RAP MAST4 RRP9 MAP3K1 ELF3 SELE GADD45B SRI HTRA2 MSC JUP RRAS

Column: 12672_2024_1513_MOESM3_ESM.xlsx-Table_S2-Unnamed_184
Genes (26): IGSF3 RPE NOD2 CAPG RBBP7 APLP1 ACP1 CDC45 GNG11 CASP7 LDHC BUB1 PTPN14 IFIH1 NKAP MRPL3 ST14 DMD IL6 DYNLL2 RAB34 KCNK5 APP RIBC2 CAP1 LYSMD2

Column: 12672_2024_1513_MOESM3_ESM.xlsx-Table_S2-Unnamed_185
Genes (26): CSF2RB IL15RA BTRC APLNR ARPC5L MEIS1 PTCD2 B4GALT4 TSPYL2 PDZD7 AKAP12 PRDX3 TYMS PLPP1 NCOR2 MBL2 SKIL CAP2 PDS5B C5AR1 MYO1E AKAP10 CXCL13 EXOC4 ELF1 CIDEA

Column: 12672_2024_1513_MOESM3_ESM.xlsx-Table_S2-Unnamed_186
Genes (26): TES PGLS GPI EMP3 MOCS2 RPS6KA2 BIN1 MGST3 HNRNPU CAPG MXRA5 TGFB2 MAP3K1 NOP56 ST3GAL5 SPRY4 UQCRQ TNIP2 ACTA1 DEPDC1 ITGB4 NGB ERAP2 WNT5B SLC3A2 ILF2

Column: 12672_2024_1513_MOESM3_ESM.xlsx-Table_S2-Unnamed_187
Genes (26): NMU MXD3 SLC66A2 EIF5A DCSTAMP PEX14 HTRA2 KIF5A CBL FOXC2 NOTCH2 CLEC5A SRSF2 SOD3 VDAC3 ISG20L2 ASB7 EIF2S2 ENPEP VCPIP1 TIAL1 C1R BCL3 S100A4 RRAGD SCN9A

Column: 12672_2024_1513_MOESM3_ESM.xlsx-Table_S2-Unnamed_188
Genes (26): RFC1 IER3 SHE HSPA1A NTM RPS3A PANX1 TH HSD17B2 IL6ST CASP3 SDCBP IMPDH2 CD9 MT2A MYO15A CXCR4 FOXO4 LDLRAP1 LALBA BCL6 TACR3 GLS2 PPP1R8 BCKDHA GDPD5

Column: 12672_2024_1513_MOESM3_ESM.xlsx-Table_S2-Unnamed_189
Genes (26): COL5A1 GSPT1 EFS FJX1 NIN PDCD2L PDLIM5 GALNT1 ANGPTL3 CCND3 SLITRK6 LRPPRC ATP2A2 RNASEH2A VAV2 SLC5A5 SYNGR1 CMKLR1 ALDH9A1 SF3B3 RAF1 NUP98 SLC4A4 ENO2 COX6A1 LRP10

Column: 12672_2024_1513_MOESM3_ESM.xlsx-Table_S2-Unnamed_190
Genes (26): NFKBIA PFKM CDKN2A AKT3 CHST8 GPC1 NOTCH4 EWSR1 EDN1 GGA2 NEK7 ST8SIA4 SH3BP5 CCND3 KRT5 NOP16 MEP1A RETSAT RHOT2 FAS IKZF1 PC MYLK3 DNAJB9 PRMT2 DLD

Column: 12672_2024_1513_MOESM3_ESM.xlsx-Table_S2-Unnamed_191
Genes (26): AK2 ARL2BP TMC1 MAP4K3 HMBS SYMPK ALDH3B1 BDNF ZNF112 MERTK SRSF7 TST ECH1 TMT1B HDLBP EIF1 ADRA2B LRIG1 KIF5B CCL13 SORBS2 PDLIM5 NHLH2 COL6A2 WDR33 SELENOS

Column: 12672_2024_1513_MOESM3_ESM.xlsx-Table_S2-Unnamed_192
Genes (26): RIT1 RHOT2 ENDOD1 GNL3 DTNA CEBPB GCLC RPL3L CDC42EP1 MTF2 HACL2 TOP2A STX4 MYCN THSD4 CIT BAIAP2 ADAM12 ANGPT1 SWAP70 BMP2 LTA ST8SIA4 TFAP2B OCSTAMP CYP2E1

Column: 12672_2024_1513_MOESM3_ESM.xlsx-Table_S2-Unnamed_193
Genes (26): VPS50 SKAP2 RETSAT CLIC3 IL31RA UBQLN1 P4HA2 PIK3R5 SLC39A8 XCL1 BAX DUSP4 BCAT1 EXOSC7 LY75 VCL HNF4A PECAM1 KIFC3 NCAN CKB ING3 E2F4 PVR FCER1G FKBP4

Column: 12672_2024_1513_MOESM3_ESM.xlsx-Table_S2-Unnamed_194
Genes (26): ATOH8 LGALS3 CLIP1 RABGAP1L IRAG2 SPARC NXT1 TAPBP MADCAM1 PECAM1 IL23R CXCL12 BCL3 PDLIM5 TGM2 LTF SOD1 STIP1 CD80 HTATIP2 MRPL23 NDUFB7 IL2RB STAB1 JPT1 MTRF1

Column: 12672_2024_1513_MOESM3_ESM.xlsx-Table_S2-Unnamed_195
Genes (26): VAMP5 ETS1 TGM2 SLC1A5 GDF7 SLC19A1 TNFAIP3 SPDEF ICOSLG ATP4A CCSER2 STK38L NAV2 IRF1 GLUD1 H1-2 SLC7A11 PURA PDGFRB NOS2 DUSP2 ITGA9 RAD23B POP7 DAPP1 MED24

Column: 12672_2024_1513_MOESM3_ESM.xlsx-Table_S2-Unnamed_196
Genes (26): RPS10 SLN SLIT2 KHNYN SYNCRIP YWHAE CDH13 GFPT2 RRP12 ICAM4 ARPP21 AK3 IL18BP MEIS2 ABCB8 HOXB9 ABCF2 SUPV3L1 RPL9 NKX2-3 CD86 DNTTIP2 SNAP91 IRF8 PTPN6 PNP

Column: 12672_2024_1513_MOESM3_ESM.xlsx-Table_S2-Unnamed_197
Genes (26): ADCY1 SERPINB2 NFYC ATP2B4 GRPEL1 KLF2 ITIH1 STRC PAFAH1B1 RAPGEF5 EVI5 NINJ1 ZNFX1 WWTR1 P2RX4 XYLT2 NOTCH2 SLC66A3 TRO MXD4 MBOAT2 EIF2S1 BCAT1 SELENBP1 AGER PHB1

Column: 12672_2024_1513_MOESM3_ESM.xlsx-Table_S2-Unnamed_198
Genes (26): COLGALT1 PDP1 LYAR AP4B1 IL9 TNFRSF1B ATP5MC1 TLX1 SEC61A1 ST6GALNAC2 ETV4 DHCR7 CEP72 ARX ABI1 ARTN ATP6V0A1 ARID5B CLDN5 POR FOSL2 TNC CD36 WRN TFPI2 DDX21

Column: 12672_2024_1513_MOESM3_ESM.xlsx-Table_S2-Unnamed_199
Genes (26): ALDH6A1 PFKL MICB CAST IL27RA GSX2 PPIA CSNK1D PAN2 UCP2 ACSM1 PIK3CG CX3CL1 CD86 APOL6 GPX7 MPZL1 H2AZ2 SULT2B1 SERPINB8 ADD3 CYC1 ADCY9 HMOX1 EFHD1 GPNMB

Column: 12672_2024_1513_MOESM3_ESM.xlsx-Table_S2-Unnamed_200
Genes (24): WASL CCT6A CHST4 AKAP1 UQCR11 RAD9A ODF2 P2RY4 OAT STAT4 SPC24 ITIH1 TPH1 LHFPL5 SLC28A2 TYR TGFB3 WIPF1 APOD PABPC1 S100A13 DYNLT3 DYRK3 MXD1
